Paper: PMC11536269
Gene lists read by software from the paper's tables and supplementary files (Rummagene). Names were converted to human gene symbols, whatever the organism studied; row order is not kept.

Column: DataSheet1.PDF-0-Symbol
Genes (16): ABCG2 ADAMTS5 ALOX5 CETP CFTR ERBB2 FAAH JAK2 KDR LDHA LDHB MAOB NOS3 PPARA PTGS2 SCN5A
